Paper: PMC5983244
Gene lists read by software from the paper's tables and supplementary files (Rummagene). Names were converted to human gene symbols, whatever the organism studied; row order is not kept.

Column: toxins-10-00188.nxml--Gene
Caption: and accession numbers in GenBank for the investigated genes of interest are listed in **Table 7**  Characteristics of the primers and the real-time qPCR conditionsSLC2A1 1SLC2A4FBP1PCK1PCK2PCCPT1AHMGS2HMGLBDH2ACCAFASNGPAMDGAT1ACSL1GUSB
Genes (6): CPT1A, BDH2, DGAT1, FASN, ACSL1, GPAM

Column: toxins-10-00188.nxml--Unnamed_0
Genes (13): BDH2, ACSL1, CPT1A, PC, FASN, DGAT1, FBP1, GPAM, SLC2A1, GUSB, SLC2A4, PCK2, PCK1
